Paper: PMC2896913
Gene lists read by software from the paper's tables and supplementary files (Rummagene). Names were converted to human gene symbols, whatever the organism studied; row order is not kept.

Column: JBB2010-927585.nxml--Unnamed_1
Caption: spectrometry (Figure 5(c), Table S2). Proteins identified in two independent experiments are listed in **Table 3**  Proteins identified in the integrin β1 complex precipitated from human platelets. Integrin β1 was precipitated by JB1B from formaldehyde cross-linked platelets. The integrin β1 complexes were identified by SDS PAGE analysis and investigated by LC-MS/MS and the GPM. Only proteins with a log(e) <−2 and which were identified in both datasets are listed. *Two different isoforms were detected in the experimentsTHBS1ITGA6ITGB1IGHV4-31HRNRITGA2ITGA2BFLG2
Genes (7): FLG2, HRNR, ITGA2, ITGA2B, ITGA6, ITGB1, THBS1
